Source: Rummagene, which extracts columns of genes from supplementary tables. Genes are given as human symbols even where the study used another organism, and not in the table's order.

Genes (18): ATM, UGT8, QPCT, ITGA2B, GAA, MPG, GCA, GCG, CGA, SERPINA1, GGT1, FBN2, GLYAT, GUCY2C, AGA, FLVCR2, AGT, TAT
Column: pone.0337191.s006.csv--Codon

Paper: PMC12629483
